Source: Rummagene, which extracts columns of genes from supplementary tables. Genes are given as human symbols even where the study used another organism, and not in the table's order.

Genes (5): AREL1, AVEN, BCL2, GAPDH, XIAP
Column: 13048_2021_Article_891.nxml--Name
Caption: Green Kit (Yeasen, Shanghai, China). The reaction condition of RT was 42 °C for **1**  Primer sequences for qPCRCirc-FURINAVENBCL2XIAPAREL1miR-195-5pGAPDHU6

Paper: PMC8594075
